Paper: PMC6069875
Gene lists read by software from the paper's tables and supplementary files (Rummagene). Names were converted to human gene symbols, whatever the organism studied; row order is not kept.

Column: 10020_2018_Article_39.nxml--mRNA
Caption: A total of **4**  Log2 (Fold Change) of ten increased mRNA and ten decreased mRNAMMP27ANGPTL5FBXL21PRACLGI1LCN6ADH1ALRRTM1LY6G6DGRIA1CST4CST1HIST1H2AHEN1IBSPCST2C5orf46IGFL2SOX11CHRNA1
Genes (19): ANGPTL5, CST4, GRIA1, CST1, LY6G6D, EN1, C5orf46, LRRTM1, ADH1A, LCN6, SOX11, CST2, PRAC1, CHRNA1, IBSP, H2AC12, MMP27, LGI1, IGFL2
